Paper: PMC10652553
Source: Rummagene, which extracts columns of genes from supplementary tables. Genes are given as human symbols even where the study used another organism, and not in the table's order.

Column: Table_2.docx-0-Genes; Table_1.docx-0-Genes
Caption: Click here for additional data file
Genes (19): NTRK1, FGFR3, PIK3CA, RET, MET, NRAS, ROS1, FGFR2, IDH1, NTRK2, BRCA1, ALK, PDGFRA, EGFR, BRAF, KIT, KRAS, BRCA2, NTRK3
